Paper: PMC10659771
Gene lists read by software from the paper's tables and supplementary files (Rummagene). Names were converted to human gene symbols, whatever the organism studied; row order is not kept.

Column: CTM2-13-e1479.nxml--Gene
Caption: potential spicing events in CRC. Among the newly identified splicing isoforms, tissue inhibitor of metalloproteinase‐**1**  Overview of AS‐related genes and variants modulated in IBDMYLKKAT2ALmnAPTPRSKIND1MYPT1GPR137NOD1GP‐2BCL‐GNOD2MyD88 TLR4 MD‐2IL23RCD44DR3FasCEACAM1IL‐6RFOXP3SP140CD28TN‐CIgf‐1ZBP‐89GPR35EDAGRCARD8NK‐1RORMDL3PTPN2IL15RANR4A2
Genes (22): CARD8 CD28 CD44 CEACAM1 EDA FERMT1 FOXP3 GPR137 GPR35 IL15RA IL23R KAT2A MYLK NOD1 NOD2 NR4A2 ORMDL3 PPP1R12A PTPN2 PTPRS SP140 TNFRSF25
